Paper: PMC11632382
Source: Rummagene, which extracts columns of genes from supplementary tables. Genes are given as human symbols even where the study used another organism, and not in the table's order.

Column: NIHMS2023763-supplement-SI.docx-0-Gene
Genes (93): ACE, ACTA2, ACTC1, ADRA1A, ADRA1B, ADRA1D, ADRB1, ADRB2, ADRB3, AGTR1, AHR, AR, ATP2A1, ATP5F1A, CACNA1C, CAT, CCL2, CCL3, COL11A1, COL3A1, CXCL8, DMD, EDN1, F2R, FABP3, FN1, FOS, GJA1, GJA5, GPX1, GSTP1, HCRT, HCRTR1, HCRTR2, HMOX1, HSPA1A, ICAM1, IL6, JAK1, KCNH2, KCNJ12, KCNN1, KCNQ1, KDR, LDHA, MAOA, MAOB, MAPK1, MAPK8, MMP1, MMP9, MT1X, MYC, MYH6, MYH7, MYL2, MYL3, NFKB1, NGF, NOS2, NOS3, NPPA, NPPB, NPY, NQO1, NR3C1, NR3C2, PDE3A, PECAM1, RYR1, RYR2, SCN3B, SCN5A, SOD1, STAT1, TAC1, TACR1, TGFB1, THBS1, TNNC1, TNNI3, TNNT2, TPM1, TRPA1, TRPC6, TRPM4, TRPV1, TXN, UBB, VCAM1, VEGFA, VEGFB, ZYX
